Gene lists read by software from the paper's tables and supplementary files (Rummagene). Names were converted to human gene symbols, whatever the organism studied; row order is not kept.

Genes (14): AR CD274 CDX2 GATA3 KRT14 MME MUC16 NCAM1 NDP PECAM1 PMEL TTF1 VIM WT1
Column: MOL2-15-2732.nxml--Other_IHC_testing

Paper: PMC8486570
